Gene lists read by software from the paper's tables and supplementary files (Rummagene). Names were converted to human gene symbols, whatever the organism studied; row order is not kept.

Genes (876): XAF1, FUBP1, IFI16, RAC1, PAQR6, CD9, KRABD5, WSB1, TMEM168, PTER, SH3BP5, ARMC8, MAIP1, GOLGA8B, FBXO48, DENND4C, PCNA, CNN1, ZNF75D, CCL20, ANXA10, ITGB1, IL15RA, CDK5RAP3, MAN2A2, DPY19L1, RPP21, CEBPZOS, UCP3, BRD8, REC8, IL1R1, SAC3D1, ODR4, NFKBIZ, SRR, GTF2H3, ADISSP, NPIPA8, OSTM1, CALU, ZFP36, HS6ST3, MRPL2, ZNF251, PHACTR2, CRK, FAIM, KBTBD6, ZNF827, PEDS1-UBE2V1, ZCRB1, UROS, KIF2A, FAM217B, GNL2, MAP3K21, CCZ1B, CREBZF, CSF1, BIRC6, SLC35G1, AK6, REV3L, SVIL, PALMD, SLC16A6, FAM174A, MRPL50, CAMK2G, N4BP2, ZNF714, GET4, MAGT1, HSH2D, TPRKB, IFI44, NRBP2, NUCKS1, EPB41L4A, IFITM1, SUSD1, CYP4V2, BAZ1A, RANBP6, NR2F1, GK5, POU5F2, WDR38, KLHL8, NR4A1, LUM, C7orf25, TAOK3, NID1, PGBD2, PTPN13, ZDHHC11, CELF1, CRLF1, PDCD10, STK17A, RBM5, ICA1L, MELK, WASHC4, PTPN14, THNSL2, DSTYK, GBP2, INSYN2B, GOLGA8A, EGLN2, SMPDL3A, PRRG4, RP9, CNTRL, ANXA1, ADSS1, NPM3, FOS, HNRNPDL, GCAT, PTGS2, HELLS, CSF3, AREG, FAT1, TAF7, ATRN, NOTCH2, HOMER3, KCNMA1, ZNF525, NR2C1, NRDE2, ABHD18, HIBADH, LAMA3, ZNF229, BICDL1, DKK3, RASD1, RSAD2, BRI3BP, ANKRD17, MARCOL, NHSL3, ITGA2, CARMIL1, DDX20, GAS1, PODXL, CD58, CXCL3, APOL3, CDC5L, KDM6A, AP4E1, PMS2, HERC1, PEAR1, CCL2, TBCE, YY1, WDR91, RSBN1L, DSEL, PM20D2, IFIT1, SMAD7, C17orf75, MOB1B, GMNN, TMEM131, FAM133B, SGK1, CACNB4, OAS2, PLCD1, PPP1R12A, EI24, NEU4, LRP4, ADPRHL1, NT5DC2, KIN, CNTNAP3, SERPING1, ZKSCAN1, MPHOSPH10, SLC15A3, ITSN2, SMAP1, DHX58, SLC6A6, GDPD3, DPP9, PRXL2C, S1PR1, COL9A3, AAK1, NPIPB3, ADAM17, ACER3, ADGRA3, KCNJ14, OFD1, TP53INP1, MFSD8, ASGR1, NAP1L5, USP18, LTBP1, LCMT2, COL14A1, TTC39B, SPINK1, LMO7, NEMF, VPS13A, PMEPA1, PSMA6, RAB3B, NFIC, NPAS4, FN1, KLHL11, BUB1, CMTM8, CEP44, NPIPB4, CLK1, ZUP1, RNF150, ARHGEF10, PRSS23, CRYBB2, PXK, EGFR, STEAP1, EXOC3L4, FSTL4, RSRP1, TDRD7, SIAE, PGBD4, ZCCHC9, CREG1, MASTL, COL4A4, SECISBP2L, ACAD8, ZC3H12C, SCPEP1, GALNT7, PAIP1, COL4A6, ITGAV, MMP14, KLHL13, IL4I1, PRKAR2A, HSP90AA1, CAT, KIF3B, SLC4A7, GABRE, LRRC37A2, ETV3, CHMP3, FBN2, APOBEC3A, SH3BGRL, TAGLN, TMEM52B, RNF139, SNCAIP, TRIM33, FBP1, ARC, ASH1L, PRR11, ZNRF2, SCUBE1, KLHL36, TRMT11, RANBP17, BDNF, GRB14, SLC1A1, PPP1R15B, LRRFIP1, AOX1, TNFAIP6, MAPK4, ATP6V0C, ATP6AP2, OSGEPL1, C14orf132, TSNAX, HSP90B1, RSPO3, KNTC1, RNF207, L1CAM, FOXP2, PSMD1, KMT2A, PCF11, ZNF521, THBD, ZRANB3, UGCG, ACY1, MZT2A, GTF2I, FAM220A, ZBTB37, GPNMB, IFT57, CELSR1, ADGRG6, IL17RB, MYOF, OR2B6, SMIM30, NECAB2, LYRM7, FOXE1, PALB2, BCL2L2-PABPN1, GDAP1, TRIM22, GNAQ, APP, POPDC3, LGR6, DSG2, SLF1, POGLUT2, ARHGEF26, FAF2, BTN2A2, IL6, FOXP1, CUL3, SPINK13, ZNF222, PHKB, DARS1, FMNL2, IFIH1, SP8, EBF1, MTDH, NRXN3, TENT5A, PARP9, ZNF700, PPTC7, LAMP3, PCMTD1, SELENOF, LAP3, USH1C, PCLAF, LMO4, BRIX1, BORCS7, ZNF684, ZNF774, TMEM41A, PLSCR1, SNX6, HSPE1-MOB4, CD83, SP100, HECTD2, FOXF1, TRAF5, TEK, HDAC9, MCEE, MEIOC, ANKRD33B, WRN, TNFAIP3, NKAP, ERICH1, ZSCAN32, FBXW10, ZBED5, PAN2, TCIM, NPHP3, APOBEC3B, BTAF1, SLC6A14, SLC22A4, PIEZO2, HDAC2, IGSF10, NOS2, RAB9A, ARHGAP18, PKDCC, TFPI, TIMM8A, COL12A1, GALM, STAG2, TMEM140, ANKMY2, LURAP1L, ARL17B, KPNA5, RAET1L, GALNT3, CEP192, COL4A5, NOG, NFIA, BMP6, YIPF4, EZH2, PPP1R3D, ZNF274, SPTSSA, SH2B3, SHANK3, GSTT2B, WDR27, TRPA1, PLPP4, DYNC1I2, USP15, MON1B, THOC7, TBC1D8, LPP, SREK1IP1, OAS3, BTN2A1, COMMD7, IRX5, CEP57L1, ARPC4, POGLUT3, CYP2W1, NICOL1, PLAGL1, TMEM209, RECQL, ELK3, GPR173, NUDT9, GPATCH8, MINDY2, PANK4, NBPF9, ARGLU1, MICOS13, IRAK1BP1, CCP110, KLHL27, SGCE, SLC27A2, CCNL1, UPF2, H2BC8, CD55, GLTP, MYO9A, PAX6, ZDHHC11B, PTPRH, CGB8, COL8A1, BCL7C, CXCL1, MANBA, GTPBP2, STOX2, ATP2B1, TNRC6C, LRIG1, TACC1, PDGFRL, NCAPH, LTV1, VPS35, RNF145, FAM53A, NKX2-5, LIN52, GINM1, ZNF277, PIK3R4, FBXO33, KTN1, TNFSF13, SHTN1, XIAP, SNCA, NCAPG2, EDN1, KRT9, IER5, KLF6, CHMP5, UNC50, NEGR1, NYAP2, PTPRM, CYP4F12, C9, CA2, ZGRF1, ABCC8, HK2, BICRAL, KREMEN1, CHMP4A, ABCB1, AHCTF1, DDX60, KCNK1, SQLE, SFMBT2, PARL, PAM, MRPL55, XPC, MFSD2B, SAMD9, KMT2E, TFPI2, FAABTP, ATRX, RAI1, ANO4, RTN4, CCL8, CARM1, PIGM, COL15A1, ANXA3, NUBPL, SLC35A5, SLC45A1, PIGX, REST, COL25A1, TJP3, NPR2, MRS2, KCNJ2, FBXL17, PBLD, CHMP1B, PDCD6IP, GBP1, FLVCR1, CLDN23, ING2, C1S, SYNE2, RHBDF1, CFAP44, PINX1, EIF2A, PIGN, B3GNT9, CAV2, NAA16, CCIN, TMEM245, LMAN1, BTG3, NFIL3, PDZD4, H3-3A, LGR4, PPP2R3C, ZNF358, HOOK3, ZBTB34, CFAP36, ALDH1L2, CEP41, MTRF1, PLAG1, FZD10, ZNF830, FAM229A, PPWD1, RAP2A, PRPF38B, FBXW7, RBM12, KCNH5, C1GALT1C1, IRS2, MIS18A, ZNF593, OSBPL3, KYNU, USP43, HELQ, NFIX, LRRC2, A2M, PIAS2, RGS16, UBA7, CTR9, PIK3CD, EIF5AL1, CFH, BLTP1, SUOX, NELL2, GAN, DHX33, CWF19L2, PDIA6, TCN1, SOX4, SYNPO2, ANO6, LIMS1, CPQ, YAF2, GARIN2, SAA2-SAA4, PABPC1L, CNTLN, UBE2L6, ALDH2, GADD45A, EID2, OAS1, TCOF1, CEP95, METTL16, ACKR3, RAD17, MSH3, NINL, WNT5A, ANAPC16, ENOSF1, ACAP1, STAB1, TAPBPL, LHFPL6, MIDEAS, UBE3A, EXOC1, KIF23, ITM2B, VMP1, NUCB2, ABCA4, KLHL42, ORC6, LAMA1, CWC22, FOXF2, ESCO2, HYCC2, BIVM-ERCC5, INTS6, DCLRE1C, DDR1, SLC12A8, CCDC34, AIRIM, C9orf78, AURKAIP1, GRIN2D, DIPK2A, FAM3C, PPP1R42, INTU, ANKRD18B, BEND6, CD74, RAB29, MYC, KANSL1, SLC31A2, RGS17, CCN1, TIGAR, GSDMB, PRR15, APAF1, ROBO1, TEFM, MX2, ZNF395, ICAM3, FGF1, POLR1F, ZNF587B, NDUFAF8, CELF4, HOXB3, ADRA2A, SPANXB1, CCNL2, FAM222A, LIPA, METTL8, ERAP1, NFIB, GBA1, SESTD1, DNLZ, VGF, COL3A1, NPIPB15, EGLN1, PAK1IP1, WBP4, HNRNPH1, SSTR1, MUC16, RIGI, NDUFA11, SYDE2, SOCS6, TMEM243, CXADR, BCAR3, TGOLN2, DUSP18, APOL1, ZSCAN16, USP28, IGFN1, NXF1, GAS2L3, MAMDC4, PDF, CSTF2T, ALG11, GBP4, EBLN2, STUB1, RAPGEF6, CGA, SON, POC1B-GALNT4, CPNE8, KIF1B, MBTPS1, CXCR5, ZNF786, IL19, C12orf43, UQCC3, YEATS4, ADAMTSL2, PON2, IFI6, NR4A2, LRRC69, DYNC2I1, SMG8, PGM2L1, RGCC, DCP1A, PLA2G4A, IFIT2, MX1, DNAAF3, TBX1, CNOT2, ATG9A, UBN2, NSMCE2, SLC7A11, PIF1, CMC1, RBMX2, MAN2B2, MAPKAPK5, TUSC3, CD2AP, DIS3, BMPER, TM2D1, SUPT20H, INSIG2, COL9A2, DNAJC25, TMED10, LIMCH1, MCCC1, AFG2B, B2M, TOB1, ATP1B1, CD46, TMEM68, SCAI, THOC2, SULF2, OASL, NDC80, PARP14, THUMPD2, CCDC85B, ARL6, SLTM, SLC26A11, COPB1, OGT, MSH2, RNFT1, SYNE3, PDE10A, ZNF239, CD109, JPH1, C1R, PKD2, PARP4, NPNT, TNIP3, SAMD9L, RELCH, MILR1, REEP1, TC2N, PNN, VEGFC, KLC3, BAIAP3, C1RL, AKR7L, BCOR, ZBTB20, CTSS, PLA2G15, ADCY6, F3, TMEM165, CYP20A1, BOLA2B, B3GLCT, MINDY4, KIDINS220, SPDL1, CCDC71, YEATS2, TSSC4, MSANTD2, SLC37A1, TEX30, LRRC58, ZBTB8A, NCSTN, GGT7, RPS10, SLC60A2, VPS41, MIGA1, SCNN1A, HSPB1, GPR155, LMTK2, TRAPPC2
Column: Table3.xls-OE_TP53TG1_vs_NC_Sig_DEG-Unnamed_13
Caption: Click here for additional data file

Paper: PMC9576931
